Source: Rummagene, which extracts columns of genes from supplementary tables. Genes are given as human symbols even where the study used another organism, and not in the table's order.

Genes (153): MYH9, H2AX, MYO1B, RPLP2, RPS15A, MIF, TUBB1, RUVBL2, HNRNPA3, IGK, COL1A1, UBAP2L, TPM2, PSME4, COQ6, G3BP2, RPS19, IGL, CAPZA1, H2AC19, TUBB3, SSBP1, ACTA2, PRPH, TUBB2A, PABPC4, RPS3, PLEC, SRSF3, TRIM21, ALB, MYL6, HNRNPA2B1, HNRNPUL1, FBLN2, CCT3, MAGED1, H2AC18, HNRNPA0, TUBB4B, KRT10, DNAJA3, P4HA1, HNRNPH2, H2AC7, GAPDH, ACLY, HNRNPH1, PABPC5, RBMXL2, H2AC21, PPP1R18, RPL23, TUBB6, CAPZA2, LRRK2, TUBB, IGF2BP3, CAVIN1, PARP1, TPM4, RPS16, ALDOA, LMNA, MOV10, COL3A1, RPS2, STAU1, SSB, N4BP2, CBX3, HSPA9, TRAP1, RPL13, ZBTB16, SALL4, HSPA8, RBM14, RTCB, EPG5, MAGEB4, RPS18, SERPINH1, IGF2BP1, HNRNPC, RACK1, DES, CALD1, HNRNPAB, CSE1L, SHANK1, MMP2, RPL22, TPM3, DDX5, H2AC1, ELAVL2, ATP5F1A, SQOR, ACTG1, TPM1, MYH11, DDX1, CAD, GLIPR2, H2BC11, FMR1, COXFA4, ELAVL1, TUFM, ACTB, NUCLEOLIN, TUBA1A, EEF1G, ANXA1, RPS6, NEFM, GPR137C, IGF2BP2, MYH10, TSLIG3A, MYO1C, DMRT1, SNRPD3, AFG2A, TCP1, WDR13, RPL6, FXR1, RPS29, TUBA4A, RPS14, HSP90AA1, RPS5, RPL19, FARSA, RPL12, SFPQ, RPS13, ARPC3, FXR2, NONO, BANF1, ACTBL2, SPTBN1, MDH2, HSP90AB1, HSPA5, CAPRIN1, RPLP1, DNAJA2, MYO18A, FN1
Column: 41467_2019_9972_MOESM4_ESM.xlsx-Supplementary_Data_1-Supplementary_Data_1_PLZF_IP_-_Mass_Spectrometry_Identified_Proteins
Caption: Previous studies have demonstrated that PLZF is important for self-renewal of undifferentiated spermatogonia in mice**1**  Supplementary Data 1

Genes (424): SSB, TSLIG3A, COX5B, RPL18, UBE2N, ANXA5, YWHAH, RPLP2, PRDX5, XRN2, RPS15A, VAMP3, CTSZ, DDX3Y, MAGOHB, CCT3, PDCD5, H2AZ1, LARP4, NMNAT1, CCT4, MYL6, KRT75, VAPA, HNRNPA2B1, FKBP10, HNRNPK, CYRIB, ILF3, RANBP3, COX4I1, HNRNPL, AKT1S1, HMGN5, RPS2, HNRNPR, ATP6V1F, BCAS2, HMGB2, AP2B1, ITGB1, EIF4H, PFDN1, ERP29, CDC5L, EIF6, TPT1, MATR3, RBM38, CTSA, YBX1, DHX9, PFDN6, COPE, PDAP1, KRT2, UBXN1, RPL35A, HMGN1, TXNDC17, COXFA4, TUBA1A, CDV3, SFN, UBAP2, TOMM70, HNRNPA0, PABPC4, HNRNPUL1, SRP9, MIF, DSTN, RBM3, ALYREF, PDHX, EIF4B, BRK1, RPL31, NUCKS1, STMN1, RPL8, SYNCRIP, SRSF10, CLTA, HNRNPA1, PFDN2, SLC3A2, KRT76, POLR1D, MSN, ZPR1, PEBP1, UQCRB, PDIA3, ATP5PF, PCBP1, SARNP, RPL28, MAN2B1, GM2A, IGF2BP2, MRPL24, RPS19, GNS, PGLS, FXR2, SRSF9, BTF3, BOLA2, SERBP1, RPLP1, SNRPB, RPS3, DAP, EDF1, RPL24, DNAJC8, RBMXL1, HNRNPU, RPL7A, DDX6, SF3B4, DDT, CNPY2, RPSA, HSPD1, POLDIP3, PA2G4, CCT6A, CYCS, KIAA1191, CNPY4, LMNA, MAGEB2, SRP14, SFR1, NDUFB8, ATP5PD, JPT1, H1-1, HSD17B4, ANXA1, LSM3, H1-6, KRT19, RPS5, FUBP1, NASP, KRT5, HADHB, PLRG1, NHERF1, STAU1, HCFC1, PLIN3, HP1BP3, MRTO4, EXOSC6, PSME1, RBFOX2, YWHAZ, PABPC1, TUBB6, COX6B1, PRDX2, TOMM34, HMGN2, KRT10, SF3B6, H2BC5, SPAG7, STMN2, FTH1, MRPS7, RPS8, NUDCD2, G3BP1, H2AC1, DDX17, HARS1, MRPS28, EEF2, CMPK1, NDUFS6, LARP1, COX5A, RPL38, PSME2, MYH9, PHB2, PDCD4, LIN28A, AHNAK, CDC37, ERH, YWHAE, SKP1, LSM12, PCNP, ATP5ME, PPA1, EEF1B2, RBM14, SNRPA, HINT1, CTSD, VIM, DLST, TAF15, SNAP29, ELAVL1, LSM7, YWHAQ, PCBP3, CAVIN1, CS, H1-4, BAX, MRPS26, APEX1, ELOB, MEI4, MRPS22, RPS16, ENY2, SNU13, NACA, FTL, HNRNPDL, RPL26, MRPL11, RBM10, WTAP, G3BP2, SRSF1, GLO1, ACTA2, RPL30, MAPRE1, RPL13, CALD1, CAPRIN1, ITPA, ALDOA, TPD52L2, TUBB3, KGD4, TAGLN2, CACYBP, MRPL46, PDLIM1, SF3B3, DDX49, H2AC12, DLAT, SERPINH1, PPIA, S100A10, DDX1, EEF1A1, DPY30, STIP1, POLR1C, H1-5, SOD1, UPF2, TSLIG3B, YWHAB, HDGF, DES, PRPH, EFHD2, PRDX6, TIMM9, POLR2E, SNRPG, PRDX1, HNRNPF, RPL10A, MEA1, PABPC4L, EIF4A3, SRSF7, H2BC3, LASP1, RPLP0, SF3A1, LGALS1, SUMO2, TRAPPC3, MARCKSL1, RPS20, LSM14B, RPL6, ARPP19, RPL27, BOLA1, ACTB, EIF5A, PTBP3, RPL3, MRPL41, KRT78, CHTOP, STRBP, PRKCSH, GANAB, GAA, EEF1D, NDUFA7, PTBP2, LSM4, ACAD10, AK2, ACTR3, DNAJC9, AIFM1, RFC4, FKBP3, CSTF2, KRT8, PSMA6, NDUFB10, TIMCC, UCHL1, FNBP4, SNRPD2, PRDX4, TPM3, RRBP1, COX6A1, AK1, ILF2, UBE2I, RARS1, ATP5IF1, HSPE1, PQBP1, SERPINA5, SRSF3, NSFL1C, KRT17, H1-3, BTF3L4, MCAM, HMGB1, DDX5, MRPL12, ZYX, YWHAG, BAG3, RPL4, RPL19, XTBD1, TAGLN, RPS7, RANBP1, GPATCH11, PGAM5, ATP5PO, PPIB, FAU, ANXA2, SH3BGRL3, AKAP12, TPM2, HNRNPH2, TPM1, HSPA8, MYCBP, STRAP, MTPN, RPS21, GAPDH, RBMXL2, CALU, NME1, NUTF2, SRSF6, PHGDH, ACTG1, PTBP1, DDX4, HNRNPH1, RPL12, CKS2, RDX, NUFIP2, KRT77, MCRIP1, DHX15, MDH2, RPL15, NPM1, PHB1, PARK7, CFL1, UQCR10, SRA1, SERPINE2, PRRC2C, MOV10, NUDT21, CCT7, RPS28, ELAVL2, PAFAH1B3, FUS, UBQLN1, UPF1, ELOC, KHSRP, RPS11, NEDD8, SEPTIN11, SFPQ, BCL7B, SSBP1, LGALS3, HYPK, ENSA, DDX3X, IGF2BP3, ATXN2L
Column: 41467_2019_9972_MOESM6_ESM.xlsx-Supplementary_Data_3-Supplementary_Data_3_DDX5_IP_-_Mass_Spectrometry_Identified_Proteins
Caption: cultured wildtype cells. We identified 445 candidate proteins that interacted with DDX5 (Supplementary Data **3**)  Supplementary Data 3

Paper: PMC6533336
